Gene lists read by software from the paper's tables and supplementary files (Rummagene). Names were converted to human gene symbols, whatever the organism studied; row order is not kept.

Genes (353): A2ML1 ABCC3 ABTB3 ACSM3 ADAMTS17 ADAMTS18 ADGRA3 ADGRG2 ADH7 AKR1C1 AKR1C2 AKR1C3 AKR7L ALDH3B2 ALPK3 AMBP ANK1 ANKS4B ANXA8 AOC1 APCDD1L ARSL ASB4 ASB9 ATP1B3 ATRNL1 BAMBI BCL2L15 BEGAIN BNC1 BNIPL BOC BTNL9 C11orf86 C2orf72 C4BPB CABLES1 CACNA2D2 CALML3 CALML5 CAPN5 CAPN8 CAPN9 CAPNS2 CATSPERT CCDC198 CDCA7 CDH17 CDH2 CDHR2 CDHR5 CDO1 CFAP91 CHP2 CHRDL1 CIMIP2C CLCA2 CLCA4 CLDN11 CLDN18 CLDN2 CLRN3 CNFN COL2A1 COLGALT2 CPA4 CPS1 CRCT1 CRIP3 CRNN CRYM CST6 CSTA CTSE CYP26A1 CYSRT1 CYSTM1 DAPK1 DCDC2 DCLK1 DDC DENND2C DISP1 DLGAP1 DLX6 DNER DOK5 DRD2 DSC2 DSC3 DSCAML1 DSG3 DTX4 DYNC1I1 ECM1 ELL2 ENTPD8 EPS8L3 ERFE EYA4 FABP5 FAM171A2 FBXL13 FGFR4 FGFRL1 FOXA3 FOXG1 FOXN1 FREM2 FUT4 FXYD2 FZD7 GABRB2 GAL3ST1 GALNT17 GAS2 GATA4 GBP6 GCKR GDPD2 GJB5 GLYCTK GNA15 GPC4 GPR35 GPR87 GRHL3 GSDMC HABP2 HBEGF HES2 HHLA2 HIF3A HKDC1 HNF1A HNF4A HNF4G HSPB8 IL12A IL12RB2 IL36G IL36RN INSM1 IVL KCNE3 KCNJ16 KIAA1549 KIF12 KLHL14 KLK5 KREMEN2 KRT13 KRT14 KRT15 KRT16 KRT23 KRT31 KRT33A KRT4 KRT5 KRT6A KRT6B KRT6C KRT78 LGALS4 LGALS7 LGALS7B LPAR3 LPIN2 LRRC19 LRRC31 LRRC66 LYLDT1 LYPD3 MAGED4B MAPK15 MEIOB MEIOC MEIS2 MIA MSI1 MUC13 MUC21 MUCL3 MYB MYO15B MYO1A MYO7B MYRF NCCRP1 NEB NECTIN1 NELL1 NHERF4 NIPAL4 NLGN1 NOTUM NPC1L1 NRCAM NTRK3 ODAD1 OLFM4 ONECUT2 P2RY1 PALM3 PALMD PAX5 PBLD PCDH19 PDE4C PDE9A PDX1 PDZK1 PENK PERP PGC PGLYRP3 PGLYRP4 PHACTR3 PI15 PIEZO2 PIWIL4 PKHD1 PKP1 PLA2G10 PLA2G4E PLAAT5 PLCH1 PNMA2 PON3 POU3F1 PPARG PRAME PTPRD PTX3 RAET1E RDH16 RFK RFLNA RHCG RHOV RNASE7 RND2 RNF222 ROR1 S100A2 S100A7 S100A7A S100A8 S100A9 S1PR5 SACK1C SBSN SCEL SCTR SCUBE2 SCUBE3 SDR9C7 SEMA4G SEMA6A SERPINA4 SERPINB12 SERPINB13 SERPINB2 SERPINB3 SERPINB4 SFN SFTA2 SGK2 SGSM1 SIM1 SIM2 SLC13A5 SLC1A3 SLC24A4 SLC26A1 SLC28A2 SLC39A2 SLC39A5 SLC3A1 SLC5A2 SLC6A2 SLC7A11 SLC7A3 SMIM24 SNAP25 SNORC SOWAHA SOX15 SPINK1 SPRR1A SPRR1B SPRR2A SPRR2D SPRR2E SPRR2G SPRR3 SSTR1 STK32B SULT1C2 TENM1 TESC TFF1 TFF2 TGM1 TGM5 TINCR TLDC2 TLN2 TM4SF19 TM4SF20 TM4SF4 TM4SF5 TMED6 TMEM100 TMEM40 TMEM63C TMEM79 TMEM97 TMPRSS11A TMPRSS11D TMPRSS11E TMPRSS3 TMPRSS5 TMT1B TNFSF18 TNS4 TP53AIP1 TP63 TREH TRIM15 TRIM31 TRIM54 TRNP1 TSPAN8 UCHL1 UGT2B7 UNC5CL UPK1B USH1C USP44 USP6 VIL1 VPS37D VSIG1 VSIG2 VSNL1 VWDE WFDC5 ZNF185 ZNF536 ZNF556 ZNF750
Column: Table_6.xlsx-Suppl_Table_6_SCCvsADC-Unnamed_4; Table_3.xlsx-TableS3_ourSamples_TCGA-Unnamed_9
Caption: as compared with non-CC and 1,260 genes upregulated in ADC as compared with non-CC (**Supplementary Tables 6**)  Click here for additional data file

Genes (1730): ABCA10 ABCA13 ABCA5 ABCA6 ABCA8 ABCC3 ABCD2 ABCG2 ABO ABTB3 ACAA2 ACBD7 ACKR3 ACOT7 ACSL4 ACSL6 ACTBL2 ACTMAP ACTR3B ADAM20 ADAM32 ADAMTS13 ADAMTS14 ADAMTS17 ADAMTS19 ADAMTS5 ADAMTS7 ADCYAP1 ADCYAP1R1 ADGRB2 ADGRB3 ADGRG1 ADGRL3 ADGRV1 ADPRHL1 ADRB2 ADSS1 AFF2 AGAP6 AGO3 AGPAT2 AHNAK AHR AKAP1 AKAP19 AKAP6 AKR1B1 AKR1C1 AKR1C2 AKR1C3 AKR7A3 ALDH1L1 ALPK3 ALPP AMDHD1 AMH AMN AMPD1 AMY1B ANAPC11 ANK1 ANKAR ANKDD1B ANKFN1 ANKLE1 ANKRD13B ANKRD31 ANKRD34B ANKRD36 ANKRD44 ANO7 ANO8 ANO9 ANP32B AP1S1 APLF APLN APOB APOBEC3B APOC1 APOD APOL4 AR ARG2 ARHGAP15 ARHGAP33 ARHGAP39 ARHGAP5 ARHGEF16 ARHGEF19 ARHGEF39 ARL17A ARL5A ARMC7 ARSL ASCC3 ASF1B ASGR1 ASIC3 ASMTL ASPHD1 ASPN ASXL3 ATAD3A ATAT1 ATF5 ATF6B ATF7IP2 ATIC ATM ATN1 ATOSA ATP2A1 ATP5MC1 ATP5MF ATP5PF ATP6V0C ATP6V1B1 ATP8A2 ATP8B4 ATXN2L AUNIP AURKA AURKB AVPI1 B3GNT4 B3GNT7 BAMBI BANF1 BCAT1 BCL2L12 BCL7B BCO1 BDNF BGN BHLHA15 BHLHE41 BICRA BIRC5 BLACAT1 BMF BMPR1B BNC1 BOC BOLA3 BPIFB1 BPIFB2 BRICD5 BRME1 BRWD1 BTLA BTNL9 BUB1B C11orf86 C16orf89 C19orf81 C1QTNF7 C1orf226 C20orf96 C21orf58 C2orf72 C3 C3orf52 C3orf70 C6orf15 C6orf163 C8orf34 CA10 CA12 CA9 CABCOCO1 CABLES1 CABLES2 CADPS CALCRL CALM3 CALML3 CALN1 CAPN12 CAPN5 CAPN8 CAPNS2 CAPSL CARD10 CARD14 CASP6 CAVIN2 CBLC CBX2 CC2D2B CCDC110 CCDC120 CCDC124 CCDC141 CCDC150 CCDC167 CCDC178 CCDC181 CCDC34 CCDC39 CCDC61 CCDC7 CCDC85A CCDC86 CCDC89 CCDC9 CCHCR1 CCNB1 CCNB2 CCND2 CCNE1 CCPG1 CCSER1 CD226 CD276 CD38 CD79A CD79B CD99 CDC20 CDC25A CDC25B CDC25C CDC42EP1 CDC45 CDC6 CDCA2 CDCA3 CDCA5 CDCA7 CDCA7L CDCA8 CDH12 CDH16 CDH24 CDH26 CDK1 CDK11A CDK11B CDK2 CDK6 CDKN2A CDKN3 CDON CDR2L CDRT4 CDT1 CEACAM19 CELSR3 CENPA CENPH CENPK CENPM CENPN CENPO CENPU CENPV CENPX CEP131 CEP295NL CEP55 CEP85 CEP85L CFAP47 CFD CFH CFTR CGN CHAD CHAF1A CHAF1B CHEK1 CHERP CHI3L1 CHIC1 CHL1 CHN2 CHRNA5 CHST6 CHTF18 CIBAR2 CIC CILP CISD3 CIT CIZ1 CKAP2L CKS1B CKS2 CLASRP CLCA2 CLCA4 CLCF1 CLDN11 CLDN3 CLDN4 CLEC4D CLIC5 CLN6 CLSPN CLSTN2 CMA1 CMBL CNFN CNKSR1 CNOT3 CNR1 CNR2 CNTROB COBLL1 COCH COL11A2 COL19A1 COL24A1 COLGALT2 COQ8A CORO6 COX5A COX6A1 CP CPEB2 CPEB4 CPED1 CPLX1 CPNE7 CPS1 CPSF1 CPT1B CPT1C CR2 CRACDL CRACR2B CREB3L1 CREBRF CRISP2 CRPPA CRTAC1 CRTC2 CRYBG3 CSF3 CSMD3 CSNK1D CSRNP3 CSTA CTAGE1 CTCFL CTXN1 CWH43 CXCL10 CXCL16 CXCL17 CXCL6 CXCR4 CYP2B6 CYP2D7 CYP2S1 CYP4F12 CYP7B1 CYSTM1 DACH1 DAGLA DBF4B DBNDD1 DBNDD2 DCC DCHS2 DCP2 DCST2 DCTPP1 DDO DDX11 DDX39B DDX43 DDX51 DEFB1 DENND1B DEPDC1B DGKD DGKH DHDH DHFR DHRS9 DIAPH3 DIRAS2 DISP2 DKK2 DLGAP1 DLGAP2 DLL3 DLX4 DLX5 DLX6 DMC1 DMPK DMRTA2 DMTN DMXL1 DMXL2 DNAH12 DNAH7 DNAH8 DNAH9 DNAI4 DNAJB14 DNAJB9 DNAJC3 DNM3 DNMT1 DNMT3B DOK5 DONSON DOT1L DPEP1 DPYSL4 DRD2 DSC2 DSC3 DSCC1 DSEL DSG1 DSG3 DST DTHD1 DTL DTWD2 DTX2 DTYMK DUSP19 DUSP8 DYNC1I1 DYNC2H1 DYNLT1 E2F1 E2F7 E2F8 EAF2 ECH1 ECT2L EDAR EDN2 EDN3 EDNRA EDNRB EEA1 EFHD1 EFNA1 EGFL8 EIF3CL EIF4EBP1 ELAVL2 ELL2 EMB EMCN EMD EME1 ENO2 ENO3 ENPP3 ENPP4 ENTPD2 ENTREP3 EPHA10 EPN3 EPS8L3 ERAL1 ERBB3 ERBB4 ERCC2 ERCC6L2 EREG ERFE ERICH3 ERVMER34-1 ESPL1 ESR1 ESR2 ESYT3 ETV4 EXO1 EXOSC5 EYA1 EZH2 F11 F8A1 FA2H FAAP24 FABP4 FAM171B FAM216B FAM222A FAM241B FAM24B FAM3B FAM86B1 FANCA FANCD2 FANCI FAT4 FBRSL1 FBXL16 FBXO41 FCRL1 FCRL2 FCRL5 FCRLA FEN1 FGA FGB FGD1 FGF10 FGF14 FGF2 FGF7 FGFR4 FGFRL1 FHL5 FICD FIZ1 FKBP1B FMN1 FMO2 FN3K FN3KRP FNDC10 FOSL1 FOXD4 FOXI2 FOXM1 FOXP2 FOXP4 FOXRED2 FREM2 FRMD4A FRMD5 FRRS1L FSBP FSTL4 FUS FXYD2 FXYD6 FYB2 FZD3 FZD7 G6PD GABRB3 GALNT14 GALNTL6 GAN GAREM2 GATA3 GATM GBA3 GBP6 GCLC GCNT4 GDAP2 GDF15 GGH GHR GIGYF1 GINS1 GINS2 GINS4 GJA1 GJB5 GLDN GLIS2 GLUD2 GLYATL2 GMDS GMNN GNG10 GNG4 GOLGA7B GOLGA8N GPAT2 GPC2 GPC3 GPM6A GPR135 GPR137C GPR15 GPR15LG GPR183 GPR22 GPR35 GPR4 GPR52 GPRIN1 GPRIN2 GPX2 GRAMD1A GRAMD1B GRB7 GRIA2 GRIK3 GRIN3A GRTP1 GSDMB GSK3A GSTM4 GSTT2 GTF2H4 GTF3C5 GTSE1 GUCY1A1 GUCY1A2 GUSB GZMK H1-0 H1-1 H1-10 H1-3 H1-4 H1-5 H2AC11 H2AC12 H2AC13 H2AC14 H2AC15 H2AC16 H2AC17 H2AC20 H2AC21 H2AC25 H2AC4 H2AC7 H2AC8 H2AX H2BC13 H2BC14 H2BC15 H2BC17 H2BC18 H2BC3 H2BC5 H2BC9 H3-3A H3C1 H3C10 H3C11 H3C12 H3C13 H3C2 H3C3 H3C7 H3C8 H4C1 H4C12 H4C13 H4C16 H4C3 H4C4 H4C5 H4C8 H4C9 HAPLN1 HASPIN HAUS5 HAUS8 HCFC2 HCN3 HDAC9 HDX HECW2 HES2 HES6 HGF HIF3A HIPK3 HIRIP3 HJURP HLA-DQB2 HLA-DRB5 HMBS HMGA1 HMGB2 HMGN2 HMGN3 HMGN5 HMSD HNF1A HNF4A HNRNPA1 HNRNPH3 HNRNPUL2 HOXA3 HOXA4 HOXC10 HOXC11 HOXC4 HOXC6 HOXC9 HP HPDL HPRT1 HROB HS6ST3 HSBP1L1 HSF2BP HSF4 HSPBP1 HSPE1 HTR1F HTR3A HTRA3 HUNK HYAL1 IGF1 IGF2BP1 IGF2BP3 IGFBP2 IGIP IGLL5 IGSF9 IKZF2 IKZF3 IL18BP IL18R1 IL19 IL1R1 IL32 IL33 IL33R IL5RA IL6ST IMPA2 IMPG2 INAFM1 INAVA INCENP INF2 INO80D INPP4B INPP5J IPCEF1 IPMK IQCJ-SCHIP1 IQGAP3 IQSEC3 IRAK3 IRF4 ISYNA1 ITGA2B ITGA8 ITGB4 ITGB6 ITGB8 ITM2A ITPKA ITPR2 ITPR3 ITPRID1 JCHAIN JPH3 JPT1 JUN KAT2A KBTBD12 KBTBD8 KCNA2 KCNA3 KCNAB3 KCND1 KCND2 KCNE3 KCNIP4 KCNJ11 KCNN3 KCNS1 KCNS2 KCNT2 KCP KHDC1 KHK KHSRP KIAA0319 KIAA0825 KIAA1549 KIF15 KIF18B KIF20A KIF23 KIF2C KIF3C KIF4A KIFC1 KLHDC1 KLHL11 KLHL28 KLHL35 KLHL6 KLKB1 KMT2B KMT5C KPNA5 KPTN KRT13 KRT15 KRT23 KRT4 KRT5 KRT6A KRT7 KRT8 KRTCAP3 L1CAM LAMA5 LAMB1 LAX1 LCAT LCORL LDHC LENG8 LEPR LGALS4 LGALS9 LGR6 LHX2 LIFR LIG1 LIN7C LINGO1 LIPE LIPH LLGL2 LMBRD2 LMCD1 LMNB2 LMTK1 LNPEP LOXL2 LPAR3 LPAR6 LPCAT2 LPP LRCH2 LRFN4 LRFN5 LRP4 LRP5 LRRC20 LRRC3 LRRC45 LRRC70 LRRK2 LRRN3 LSM10 LSM2 LSR LTF LTK LY6G5B LY6K LYPD1 LYPD6 LYSMD3 MACF1 MAD2L1 MAL MAMDC4 MAN1A1 MANBAL MAP10 MAP1S MAP9 MAPK10 MAPK15 MAPK8IP2 MAPT MARCKSL1 MATCAP1 MATR3 MBD6 MBNL2 MCF2L2 MCM10 MCM2 MCM3 MCM4 MCM5 MCM6 MCM7 MCOLN1 MDC1 MDK MED25 MEF2C MEI1 MEIS2 MELK MELTF MEN1 MEOX2 MEST MEX3A MFAP2 MGST1 MICB MICU3 MIF MIS18A MKI67 MLF1 MLLT11 MMP12 MMP16 MMP24 MMRN1 MND1 MNS1 MNX1 MOGAT2 MPND MROH6 MRPL12 MRPL14 MS4A2 MSLN MST1R MSX1 MT-ATP6 MT-ATP8 MT-CO1 MT-CO2 MT-CYB MT-ND1 MT-ND2 MT-ND4 MT-ND4L MT-ND5 MT1F MT1G MT1H MT1M MT1X MT2A MTCL1 MTFR2 MTHFD1 MTMR11 MUC13 MUC16 MUC20 MUC21 MUC5B MUCL3 MXD3 MYB MYBL2 MYCL MYEF2 MYEOV MYH14 MYLK3 MYO10 MYO15B MYO3A MYO3B MYO7B MYRF MYRIP MZB1 NAA60 NAALAD2 NAALADL2 NABP1 NALF1 NASP NAV2 NBEA NBEAL1 NCALD NCAPD2 NCAPG NCAPG2 NCAPH NCCRP1 NDC80 NDNF NDOR1 NDP NDST3 NDUFB9 NEFH NEGR1 NEK10 NEK2 NEURL1 NFAT5 NFIA NHSL3 NIPAL4 NKAIN3 NKAIN4 NLGN2 NLRP14 NMB NOC4L NOTCH2NLA NPAS3 NPIPA1 NPIPB3 NPNT NPR3 NPY1R NQO1 NR2E3 NRARP NRBP2 NRG1 NRG2 NRGN NRIP1 NRIP3 NRM NRXN1 NSMF NSUN5 NT5DC2 NT5E NTM NTN1 NUDT4B NUF2 NUP93 NUSAP1 NXPH4 OAS3 OCIAD2 ODAD1 OIP5 OLFML2B OMG ONECUT2 OPLAH ORC1 ORC6 OSBPL7 OSBPL8 OTX1 OVOL2 OXER1 P2RY1 PABPC1L PABPC5 PAFAH1B3 PAK4 PALMD PAM PAM16 PAPLN PAPPA2 PAQR4 PAQR6 PARM1 PAX6 PBK PBLD PCBP1 PCDH17 PCDH7 PCDH9 PCDHA10 PCDHA12 PCDHA13 PCDHA4 PCDHA6 PCDHAC1 PCDHB3 PCDHGA2 PCDHGA3 PCDHGA4 PCDHGA5 PCDHGA6 PCDHGA7 PCDHGA8 PCDHGA9 PCDHGB1 PCDHGB2 PCDHGB3 PCDHGB4 PCDHGB5 PCDHGB6 PCGF2 PCIF1 PCK1 PCLAF PCMTD1 PCNA PCSK5 PCSK9 PDE4C PDE4D PDE5A PDE9A PDGFA PDGFD PDPN PEG10 PEG3 PELP1 PFDN2 PGD PGGHG PGGT1B PGR PHC1 PHC3 PHGDH PHLDA2 PIDD1 PIF1 PIK3CG PIMREG PINLYP PKD1L2 PKHD1L1 PKMYT1 PKN3 PLA2R1 PLAAT3 PLAG1 PLCD3 PLEK2 PLEKHA4 PLEKHA6 PLEKHD1 PLEKHG4 PLEKHG7 PLK1 PLK4 PLN PLPPR4 PLXNA3 PLXNA4 PLXNB1 PNOC PNPLA2 POC1A PODXL2 POLA2 POLD1 POLE POLE2 POLK POLQ POLR2J POLR2J3 POM121C POMK POMZP3 PON3 POU5F2 PPARG PPDPF PPFIA4 PPIA PPIAP59 PPIH PPM1K PPP1R13L PPP1R14A PPP1R1B PPP1R3C PRC1 PRDM5 PREX2 PRICKLE2 PRKACB PRKCD PRKCSH PRKG1 PROCA1 PRODH PROSER2 PRR11 PRR12 PRR14 PRR19 PRR36 PRRT1 PRSS12 PRSS16 PRSS21 PRUNE2 PSMB9 PSMC3IP PSRC1 PTCH1 PTCHD4 PTEN PTGDR PTGR1 PTGS2 PTMS PTPRT PTTG1 PURA PUS7L PXMP2 RAB11B RAB15 RAB17 RAB30 RAB40A RAB6D RAC3 RACGAP1 RAD51 RAD51AP1 RAD54L RAD9A RAD9B RALGAPA1 RAPGEF6 RASAL1 RASIP1 RASL10B RASL11B RAVER1 RBM20 RBM44 RBMS3 RBP4 RBPMS2 RC3H1 RCAN1 RCCD1 RCOR2 RDM1 REC8 RECQL4 REEP4 RESF1 RFC2 RFC3 RFC4 RFTN2 RGPD5 RGS17 RGS22 RGS6 RGS7BP RHCG RHEBL1 RHPN1 RIBC2 RIMKLA RIMS1 RIPOR3 RIPPLY3 RMI2 RNASEH2A RND1 RND2 RNF128 RNF157 RNF180 RNF183 RNF208 RNF212 RNF217 RNF26 RNF43 RO60 ROBO2 ROBO3 RORA RORB RPIA RPL21 RPL36A RPL39 RPL39L RPL41 RPLP1 RPS16 RPS17 RPS21 RPS26 RPS3A RPS6KA6 RPSA RRAGD RRM2 RRP1 RTL8A RTN4R RTN4RL1 RUMY1 RUMY2 RUMY4 RUNDC3B RUNX1T1 RUNX2 RXFP1 S100A10 S100A2 S100A7 S100A8 S100A9 S100P SAA1 SAA2 SAA2-SAA4 SAA4 SAC3D1 SALL4 SAMD1 SAMD10 SAMD9 SAPCD2 SBK1 SBSPON SCAF1 SCARB1 SCEL SCGB1D2 SCGB2A1 SCGB2A2 SCGB3A1 SCML2 SCN3A SCN7A SCN9A SCUBE2 SDK2 SEMA3A SEMA3C SEMA3D SEMA3F SEMA4B SEMA4G SEPHS2 SERINC2 SERPINA4 SERPINB13 SERPINB3 SERPINB4 SERPINE1 SERPINE2 SESN3 SETD1A SF3A2 SF3B4 SGK2 SGMS2 SGO1 SGPP1 SHC3 SHCBP1L SHKBP1 SIGLEC14 SIK1 SIM2 SIX1 SIX2 SKA3 SLC12A7 SLC14A1 SLC15A2 SLC16A12 SLC16A7 SLC16A8 SLC16A9 SLC18A2 SLC1A2 SLC25A6 SLC26A4 SLC26A6 SLC27A2 SLC27A3 SLC29A1 SLC29A2 SLC29A4 SLC2A1 SLC2A13 SLC30A1 SLC30A7 SLC34A2 SLC39A4 SLC39A8 SLC43A3 SLC44A2 SLC44A5 SLC46A2 SLC4A3 SLC5A3 SLC5A5 SLC5A8 SLC60A2 SLC67A1 SLC68A1 SLC6A8 SLC7A2 SLC8A3 SLC9A1 SLC9A3 SLC9A9 SLCO1B1 SLCO1B3 SLCO4A1 SLFN12L SLFN13 SLITRK2 SLITRK4 SLPI SMAD5 SMC1B SMCO4 SMN1 SMOC1 SMPD4 SNAP25 SNORC SNRPB SNRPC SNRPD1 SNRPD2 SNRPF SNRPG SNTN SNX8 SOCS2 SORL1 SOWAHA SOX12 SOX17 SOX21 SOX6 SOX9 SP2 SP6 SPAG17 SPAG5 SPATA18 SPC24 SPC25 SPHK1 SPINK1 SPINK5 SPOCD1 SPP1 SPPL2B SPRR3 SPTBN5 SRARP SRD5A3 SRM SRRT SSPN ST6GAL1 ST6GAL2 ST8SIA1 STAC STAG3 STAP1 STC1 STEAP4 STIL STK17B STK31 STK32B STMN1 STMN2 STRIP2 STRN4 STX18 STX1A STXBP4 STXBP5 SUMO4 SUV39H1 SVEP1 SYCE2 SYCP2 SYNE1 SYNE3 SYNGAP1 SYNGR3 SYNPO2 SYT8 SYTL5 TACC3 TAF15 TAF1C TAF6 TAF7L TAGLN2 TAS2R13 TAS2R14 TAS2R19 TAS2R20 TAS2R30 TAS2R31 TAS2R50 TBC1D10B TBC1D17 TBC1D32 TBCA TCF19 TCF3 TCF7L1 TCP11 TDRD5 TEDC1 TEDC2 TEKT2 TELO2 TENT5C TERT TESC TESMIN TEX15 TFAP2A TFF1 TFF2 TFR2 TG THOP1 THSD4 THSD7A TICAM1 TICRR TIMELESS TIMM10 TK1 TKT TLE2 TLE6 TLN2 TLR10 TLX2 TM4SF1 TMC7 TMED7 TMEM106C TMEM143 TMEM156 TMEM170B TMEM178B TMEM201 TMEM232 TMEM260 TMEM37 TMEM38A TMEM44 TMEM45A TMEM54 TMEM63C TMEM97 TMPRSS11A TMPRSS11B TMPRSS11D TMSB10 TMSB15A TMTC3 TNFRSF17 TNFRSF18 TNIP3 TNNI2 TNRC6B TOMM5 TONSL TOP2A TP53AIP1 TP53I11 TP53INP1 TP63 TPRG1 TPX2 TRAF4 TRAIP TRAPPC1 TRH TRIB3 TRIM17 TRIM2 TRIM45 TRIM46 TRIM54 TRIP11 TRIP13 TRNP1 TROAP TRPA1 TRPC1 TRPC6 TRPM3 TSPAN15 TSPAN18 TTC14 TTC39B TTLL6 TTN TTYH3 TUBA1B TUBA1C TWIST1 TXK TXLNB TYMS UBALD1 UBALD2 UBD UBE2C UBE2S UBE2T UBQLN4 UBR3 UBXN11 UCHL1 UCN2 UCP2 UGT1A6 UHRF1 ULK1 UNC5CL UNC5D UQCC2 USB1 USF3 USH1C USP18 USP21 UST VAMP2 VARS2 VAV2 VGLL3 VPS13C VSIG1 VSTM2L VWA7 WASF1 WASHC1 WASHC4 WDR49 WDR62 WDR76 WDR90 WDR97 WIPF3 WNK2 WNT11 WNT5B XBP1 XRCC1 XRCC2 XRCC3 XRN1 YBX2 YJEFN3 ZBED3 ZBTB10 ZBTB12 ZBTB20 ZBTB37 ZBTB41 ZC3H3 ZC3H6 ZDBF2 ZDHHC21 ZEB2 ZFHX4 ZFPM1 ZFR2 ZIC2 ZIC5 ZIK1 ZMAT4 ZMIZ2 ZMYND15 ZNF124 ZNF132 ZNF148 ZNF154 ZNF208 ZNF213 ZNF215 ZNF221 ZNF229 ZNF257 ZNF264 ZNF285 ZNF311 ZNF367 ZNF382 ZNF384 ZNF404 ZNF418 ZNF460 ZNF483 ZNF484 ZNF486 ZNF488 ZNF490 ZNF493 ZNF506 ZNF540 ZNF541 ZNF546 ZNF573 ZNF575 ZNF578 ZNF626 ZNF652 ZNF671 ZNF676 ZNF695 ZNF708 ZNF727 ZNF728 ZNF737 ZNF750 ZNF768 ZNF772 ZNF776 ZNF790 ZNF805 ZNF808 ZNF814 ZNF831 ZNF835 ZNF865 ZNF91 ZSWIM9 ZWINT ZYG11A
Column: Table_7.xlsx-Suppl_Table_7_nonCCvsADC-Unnamed_4
Caption: Click here for additional data file

Genes (7): FOXA2 FOXA3 HNF1A HNF4A HNF4G PAX6 PDX1
Column: Table_5.xlsx-Table_S5_miRNA_predictions-Supplementary_Table_5_In_silico_predictions_of_microRNA_miRNA_targeting_messenger_RNA_mRNA_from_selected_MODY_transcription_factor_genes
Caption: result for the TF genes in the MODY pathway, a bidimensional matrix was populated (**Supplementary Table 5**)  Click here for additional data file

Paper: PMC8170088 (part 2 of 2)
